Paper: PMC10916575 (part 1 of 2)
Source: Rummagene, which extracts columns of genes from supplementary tables. Genes are given as human symbols even where the study used another organism, and not in the table's order.

Column: ADVS-11-2306268-s001.xlsx-ALLOGRAFT_REJECTION-V2
Genes (200): AARS1, ABCE1, ABI1, ACHE, ACVR2A, AKT1, APBB1, B2M, BCAT1, BCL10, BCL3, BRCA1, C2, CAPG, CARTPT, CCL11, CCL13, CCL19, CCL2, CCL22, CCL4, CCL5, CCL7, CCND2, CCND3, CCR1, CCR2, CCR5, CD1D, CD2, CD247, CD28, CD3D, CD3E, CD3G, CD4, CD40, CD40LG, CD47, CD7, CD74, CD79A, CD80, CD86, CD8A, CD8B, CD96, CDKN2A, CFP, CRTAM, CSF1, CSK, CTSS, CXCL13, CXCL9, CXCR3, DARS1, DEGS1, DYRK3, EGFR, EIF3A, EIF3D, EIF3J, EIF4G3, EIF5A, ELANE, ELF4, EREG, ETS1, F2, F2R, FAS, FASLG, FCGR2B, FGR, FLNA, FYB1, GALNT1, GBP2, GCNT1, GLMN, GPR65, GZMA, GZMB, HCLS1, HDAC9, HIF1A, HLA-A, HLA-DMA, HLA-DMB, HLA-DOA, HLA-DOB, HLA-DQA1, HLA-DRA, HLA-E, HLA-G, ICAM1, ICOSLG, IFNAR2, IFNG, IFNGR1, IFNGR2, IGSF6, IKBKB, IL10, IL11, IL12A, IL12B, IL12RB1, IL13, IL15, IL16, IL18, IL18RAP, IL1B, IL2, IL27RA, IL2RA, IL2RB, IL2RG, IL4, IL4R, IL6, IL7, IL9, INHBA, INHBB, IRF4, IRF7, IRF8, ITGAL, ITGB2, ITK, JAK2, KLRD1, KRT1, LCK, LCP2, LIF, LTB, LY75, LY86, LYN, MAP3K7, MAP4K1, MBL2, MMP9, MRPL3, MTIF2, NCF4, NCK1, NCR1, NLRP3, NME1, NOS2, NPM1, PF4, PRF1, PRKCB, PRKCG, PSMB10, PTPN6, PTPRC, RARS1, RIPK2, RPL39, RPL3L, RPL9, RPS19, RPS3A, RPS9, SIT1, SOCS1, SOCS5, SPI1, SRGN, ST8SIA4, STAB1, STAT1, STAT4, TAP1, TAP2, TAPBP, TGFB1, TGFB2, THY1, TIMP1, TLR1, TLR2, TLR3, TLR6, TNF, TPD52, TRAF2, TRAT1, UBE2D1, UBE2N, WARS1, WAS, ZAP70

Column: ADVS-11-2306268-s001.xlsx-ANDROGEN_RESPONSE-V2
Genes (100): ABCC4, ABHD2, ACSL3, ACTN1, ADAMTS1, ADRM1, AKAP12, AKT1, ALDH1A3, ANKH, APPBP2, ARID5B, AZGP1, B2M, B4GALT1, BMPR1B, CAMKK2, CCND1, CCND3, CDC14B, CDK6, CENPN, DBI, DHCR24, DNAJB9, ELK4, ELL2, ELOVL5, FADS1, FKBP5, GNAI3, GPD1L, GSR, GUCY1A1, H1-0, HERC3, HMGCR, HMGCS1, HOMER2, HPGD, HSD17B14, IDI1, INPP4B, INSIG1, IQGAP2, ITGAV, KLK2, KLK3, KRT19, KRT8, LIFR, LMAN1, MAF, MAK, MAP7, MERTK, MYL12A, NCOA4, NDRG1, NGLY1, NKX3-1, PA2G4, PDLIM5, PGM3, PIAS1, PLPP1, PMEPA1, PTK2B, PTPN21, RAB4A, RPS6KA3, RRP12, SAT1, SCD, SEC24D, SELENOP, SGK1, SLC26A2, SLC38A2, SMS, SORD, SPCS3, SPDEF, SRF, SRP19, STEAP4, STK39, TMEM50A, TMPRSS2, TNFAIP8, TPD52, TSC22D1, UAP1, UBE2I, UBE2J1, VAPA, XRCC5, XRCC6, ZBTB10, ZMIZ1

Column: ADVS-11-2306268-s001.xlsx-ANGIOGENESIS-V2
Genes (36): APOH, APP, CCND2, COL3A1, COL5A2, CXCL6, FGFR1, FSTL1, ITGAV, JAG1, JAG2, KCNJ8, LPL, LRPAP1, LUM, MSX1, NRP1, OLR1, PDGFA, PF4, PGLYRP1, POSTN, PRG2, PTK2, S100A4, SERPINA5, SLCO2A1, SPP1, STC1, THBD, TIMP1, TNFRSF21, VAV2, VCAN, VEGFA, VTN

Column: ADVS-11-2306268-s001.xlsx-APICAL_JUNCTION-V2
Genes (200): ACTA1, ACTB, ACTC1, ACTG1, ACTG2, ACTN1, ACTN2, ACTN3, ACTN4, ADAM15, ADAM23, ADAM9, ADAMTS5, ADRA1B, AKT2, AKT3, ALOX15B, AMH, AMIGO1, AMIGO2, ARHGEF6, ARPC2, ATP1A3, B4GALT1, BAIAP2, BMP1, CADM2, CADM3, CALB2, CAP1, CD209, CD274, CD276, CD34, CD86, CD99, CDH1, CDH11, CDH15, CDH3, CDH4, CDH6, CDH8, CDK8, CDSN, CERCAM, CLDN11, CLDN14, CLDN15, CLDN18, CLDN19, CLDN4, CLDN5, CLDN6, CLDN7, CLDN8, CLDN9, CNN2, CNTN1, COL16A1, COL17A1, COL9A1, CRAT, CRB3, CTNNA1, CTNND1, CX3CL1, DHX16, DLG1, DMP1, DSC1, DSC3, EGFR, EPB41L2, EVL, EXOC4, FBN1, FLNC, FSCN1, FYB1, GAMT, GNAI1, GNAI2, GRB7, GTF2F1, HADH, HRAS, ICAM1, ICAM2, ICAM4, ICAM5, IKBKG, INPPL1, INSIG1, IRS1, ITGA10, ITGA2, ITGA3, ITGA9, ITGB1, ITGB4, JAM3, JUP, KCNH2, KRT31, LAMA3, LAMB3, LAMC2, LAYN, LDLRAP1, LIMA1, MADCAM1, MAP3K20, MAP4K2, MAPK11, MAPK13, MAPK14, MDK, MMP2, MMP9, MPZL1, MPZL2, MSN, MVD, MYH10, MYH9, MYL12B, MYL9, NECTIN1, NECTIN2, NECTIN3, NECTIN4, NEGR1, NEXN, NF1, NF2, NFASC, NHERF4, NLGN2, NLGN3, NRAP, NRTN, NRXN2, PALS1, PARD6G, PARVA, PBX2, PCDH1, PECAM1, PFN1, PIK3CB, PIK3R3, PKD1, PLCG1, PPP2R2C, PTEN, PTK2, PTPRC, RAC2, RASA1, RHOF, RRAS, RSU1, SDC3, SGCE, SHC1, SHROOM2, SIRPA, SKAP2, SLC30A3, SLIT2, SORBS3, SPEG, SRC, STX4, SYK, SYMPK, TAOK2, TGFBI, THBS3, THY1, TIAL1, TJP1, TMEM8B, TNFRSF11B, TRAF1, TRO, TSC1, TSPAN4, TUBG1, VASP, VAV2, VCAM1, VCAN, VCL, VWF, WASL, WNK4, YWHAH, ZYX

Column: ADVS-11-2306268-s001.xlsx-CHOLESTEROL_HOMEOSTASIS-V2
Genes (74): ABCA2, ACAT2, ACSS2, ACTG1, ADH4, ALCAM, ALDOC, ANTXR2, ANXA13, ANXA5, ATF3, ATF5, ATXN2, AVPR1A, CBS, CD9, CHKA, CLU, CPEB2, CTNNB1, CXCL16, CYP51A1, DHCR7, EBP, ECH1, ERRFI1, ETHE1, FABP5, FADS2, FASN, FBXO6, FDFT1, FDPS, GLDC, GNAI1, GPX8, GSTM2, GUSB, HMGCR, HMGCS1, HSD17B7, IDI1, JAG1, LDLR, LGALS3, LGMN, LPL, LSS, MAL2, MVD, MVK, NFIL3, NIBAN1, NSDHL, PCYT2, PDK3, PLAUR, PLSCR1, PMVK, PNRC1, PPARG, S100A11, SC5D, SCD, SEMA3B, SQLE, SREBF2, STARD4, STX5, TM7SF2, TMEM97, TNFRSF12A, TP53INP1, TRIB3

Column: ADVS-11-2306268-s001.xlsx-COAGULATION-V2
Genes (138): A2M, ACOX2, ADAM9, ANG, ANXA1, APOA1, APOC1, APOC2, APOC3, ARF4, BMP1, C1QA, C1R, C1S, C2, C3, C8A, C8B, C8G, C9, CAPN2, CAPN5, CASP9, CD9, CFB, CFD, CFH, CFI, CLU, COMP, CPB2, CPN1, CPQ, CRIP2, CSRP1, CTSB, CTSE, CTSH, CTSK, CTSO, CTSV, DCT, DPP4, DUSP14, DUSP6, F10, F11, F12, F13B, F2, F2RL2, F3, F8, F9, FBN1, FGA, FGG, FN1, FURIN, FYN, GDA, GNB2, GNG12, GP1BA, GP9, GSN, HMGCS2, HNF4A, HPN, HRG, HTRA1, ISCU, ITGA2, ITGB3, ITIH1, KLF7, KLK8, KLKB1, LAMP2, LEFTY2, LGMN, LRP1, LTA4H, MAFF, MASP2, MBL2, MEP1A, MMP1, MMP10, MMP11, MMP14, MMP15, MMP2, MMP3, MMP7, MMP8, MMP9, MSRB2, MST1, OLR1, P2RY1, PDGFB, PECAM1, PEF1, PF4, PLAT, PLAU, PLEK, PLG, PREP, PROC, PROS1, PROZ, PRSS23, RABIF, RAC1, RAPGEF3, RGN, S100A1, S100A13, SERPINA1, SERPINB2, SERPINC1, SERPINE1, SERPING1, SH2B2, SIRT2, SPARC, TF, TFPI2, THBD, THBS1, TIMP1, TIMP3, TMPRSS6, USP11, VWF, WDR1

Column: ADVS-11-2306268-s001.xlsx-COMPLEMENT-V2
Genes (200): ACTN2, ADAM9, ADRA2B, AKAP10, ANG, ANXA5, APOA4, APOBEC3F, APOBEC3G, APOC1, ATOX1, BRPF3, C1QA, C1QC, C1R, C1S, C2, C3, C4BPB, C9, CA2, CALM1, CALM3, CASP1, CASP10, CASP3, CASP4, CASP5, CASP7, CASP9, CBLB, CCL5, CD36, CD40LG, CD46, CD55, CD59, CDA, CDH13, CDK5R1, CEBPB, CFB, CFH, CLU, COL4A2, CP, CPM, CPQ, CR1, CR2, CSRP1, CTSB, CTSC, CTSD, CTSH, CTSL, CTSO, CTSS, CTSV, CXCL1, DGKG, DGKH, DOCK10, DOCK4, DOCK9, DPP4, DUSP5, DUSP6, DYRK2, EHD1, ERAP2, F10, F2, F3, F5, F7, F8, FCER1G, FCN1, FDX1, FN1, FYN, GATA3, GCA, GMFB, GNAI2, GNAI3, GNB2, GNB4, GNG2, GNGT2, GP1BA, GP9, GPD2, GRB2, GZMA, GZMB, GZMK, HNF4A, HPCAL4, HSPA1A, HSPA5, IL6, IRF1, IRF2, IRF7, ITGAM, ITIH1, JAK2, KCNIP2, KCNIP3, KIF2A, KLK1, KLKB1, KYNU, L3MBTL4, LAMP2, LAP3, LCK, LCP2, LGALS3, LGMN, LIPA, LRP1, LTA4H, LTF, LYN, MAFF, ME1, MMP12, MMP13, MMP14, MMP15, MMP8, MSRB1, MT3, NOTCH4, OLR1, PCLO, PCSK9, PDGFB, PDP1, PFN1, PHEX, PIK3CA, PIK3CG, PIK3R5, PIM1, PLA2G4A, PLA2G7, PLAT, PLAUR, PLEK, PLG, PLSCR1, PPP2CB, PPP4C, PRCP, PRDM4, PREP, PRKCD, PRSS3, PRSS36, PSEN1, PSMB9, RABIF, RAF1, RASGRP1, RBSN, RCE1, RHOG, RNF4, S100A12, S100A13, S100A9, SCG3, SERPINA1, SERPINB2, SERPINC1, SERPINE1, SERPING1, SH2B3, SIRT6, SPOCK2, SRC, STX4, TFPI2, TIMP1, TIMP2, TMPRSS6, TNFAIP3, USP14, USP15, USP16, USP8, VCPIP1, WAS, XPNPEP1, ZEB1, ZFPM2

Column: ADVS-11-2306268-s001.xlsx-DNA_REPAIR-V2
Genes (150): AAAS, ADA, ADCY6, ADRM1, AGO4, AK1, AK3, ALYREF, APRT, ARL6IP1, BCAM, BCAP31, BOLA2, BRF2, CANT1, CCNO, CDA, CETN2, CLP1, CMPK2, COX17, CSTF3, DAD1, DCTN4, DDB1, DDB2, DGCR8, DGUOK, DUT, EDF1, EIF1B, ELL, ELOA, ERCC1, ERCC2, ERCC3, ERCC4, ERCC5, ERCC8, FEN1, GMPR2, GPX4, GSDME, GTF2A2, GTF2B, GTF2F1, GTF2H1, GTF2H3, GTF2H5, GTF3C5, GUK1, HCLS1, HPRT1, IMPDH2, ITPA, LIG1, MPC2, MPG, MRPL40, NCBP2, NELFB, NELFCD, NELFE, NFX1, NME1, NME3, NME4, NPR2, NT5C, NT5C3A, NUDT21, NUDT9, PCNA, PDE4B, PDE6G, PNP, POLA1, POLA2, POLB, POLD1, POLD3, POLD4, POLE4, POLH, POLL, POLR1C, POLR1D, POLR1H, POLR2A, POLR2C, POLR2D, POLR2E, POLR2F, POLR2G, POLR2H, POLR2I, POLR2J, POLR2K, POLR3C, POLR3GL, POM121, PRIM1, RAD51, RAD52, RAE1, RALA, RBX1, REV3L, RFC2, RFC3, RFC4, RFC5, RNMT, RPA2, RPA3, RRM2B, SAC3D1, SDCBP, SEC61A1, SF3A3, SMAD5, SNAPC4, SNAPC5, SRSF6, SSRP1, STX3, SUPT4H1, SUPT5H, SURF1, TAF10, TAF12, TAF13, TAF1C, TAF6, TAF9, TARBP2, TK2, TMED2, TP53, TSG101, TYMS, UMPS, UPF3B, USP11, VPS28, VPS37B, VPS37D, XPC, ZNF707, ZWINT

Column: ADVS-11-2306268-s001.xlsx-E2F_TARGETS-V2
Genes (200): AK2, ANP32E, ASF1A, ASF1B, ATAD2, AURKA, AURKB, BARD1, BIRC5, BRCA1, BRCA2, BRMS1L, BUB1B, CBX5, CCNB2, CCNE1, CCP110, CDC20, CDC25A, CDC25B, CDCA3, CDCA8, CDK1, CDK4, CDKN1A, CDKN1B, CDKN2A, CDKN2C, CDKN3, CENPE, CENPM, CHEK1, CHEK2, CIT, CKS1B, CKS2, CNOT9, CSE1L, CTCF, CTPS1, DCK, DCLRE1B, DCTPP1, DDX39A, DEK, DEPDC1, DIAPH3, DLGAP5, DNMT1, DONSON, DSCC1, DUT, E2F8, EED, EIF2S1, ESPL1, EXOSC8, EZH2, FASTKD4, GINS1, GINS3, GINS4, GSPT1, H2AX, H2AZ1, HELLS, HMGA1, HMGB2, HMGB3, HMMR, HNRNPD, HUS1, ILF3, ING3, IPO7, JPT1, KIF18B, KIF22, KIF2C, KIF4A, KPNA2, LBR, LIG1, LMNB1, LUC7L3, LYAR, MAD2L1, MCM2, MCM3, MCM4, MCM5, MCM6, MCM7, MELK, MKI67, MLH1, MMS22L, MRE11, MSH2, MTHFD2, MXD3, MYBL2, MYC, NAA38, NAP1L1, NASP, NBN, NCAPD2, NME1, NOLC1, NOP56, NUDT21, NUP107, NUP153, NUP205, ORC2, ORC6, PA2G4, PAICS, PAN2, PCNA, PDS5B, PHF5A, PLK1, PLK4, PMS2, PNN, POLA2, POLD1, POLD2, POLD3, POLE, POLE4, POP7, PPM1D, PPP1R8, PRDX4, PRIM2, PRKDC, PRPS1, PSIP1, PSMC3IP, PTTG1, RACGAP1, RAD1, RAD21, RAD50, RAD51AP1, RAD51C, RAN, RANBP1, RBBP7, RFC1, RFC2, RFC3, RNASEH2A, RPA1, RPA2, RPA3, RRM2, SHMT1, SLBP, SMC1A, SMC3, SMC4, SMC6, SNRPB, SPAG5, SPC24, SPC25, SRSF1, SRSF2, SSRP1, STAG1, STMN1, SUV39H1, SYNCRIP, TACC3, TCF19, TFRC, TIMELESS, TIPIN, TK1, TMPO, TOP2A, TP53, TRA2B, TRIP13, TUBB, TUBG1, UBE2S, UBE2T, UBR7, UNG, USP1, WDR90, WEE1, XPO1, XRCC6, ZW10

Column: ADVS-11-2306268-s001.xlsx-EPITHELIAL_MESENCHYMAL_TRANSITI-V2
Genes (200): ABI3BP, ACTA2, ADAM12, ANPEP, APLP1, AREG, BASP1, BDNF, BGN, BMP1, CADM1, CALD1, CALU, CAP2, CAPG, CCN1, CCN2, CD44, CD59, CDH11, CDH2, CDH6, COL11A1, COL12A1, COL16A1, COL1A1, COL1A2, COL3A1, COL4A1, COL4A2, COL5A1, COL5A2, COL5A3, COL6A2, COL6A3, COL7A1, COL8A2, COLGALT1, COMP, COPA, CRLF1, CTHRC1, CXCL1, CXCL12, CXCL6, CXCL8, DAB2, DCN, DKK1, DPYSL3, DST, ECM1, ECM2, EDIL3, EFEMP2, ELN, EMP3, ENO2, FAP, FAS, FBLN1, FBLN2, FBLN5, FBN1, FBN2, FERMT2, FGF2, FLNA, FMOD, FN1, FOXC2, FSTL1, FSTL3, FUCA1, FZD8, GADD45A, GADD45B, GAS1, GEM, GJA1, GLIPR1, GPC1, GPX7, GREM1, HTRA1, ID2, IGFBP2, IGFBP3, IGFBP4, IL15, IL32, IL6, INHBA, ITGA2, ITGA5, ITGAV, ITGB1, ITGB3, ITGB5, JUN, LAMA1, LAMA2, LAMA3, LAMC1, LAMC2, LGALS1, LOX, LOXL1, LOXL2, LRP1, LRRC15, LUM, MAGEE1, MATN2, MATN3, MCM7, MEST, MFAP5, MGP, MMP1, MMP14, MMP2, MMP3, MSX1, MXRA5, MYL9, MYLK, NID2, NNMT, NOTCH2, NT5E, NTM, OXTR, P3H1, PCOLCE, PCOLCE2, PDGFRB, PDLIM4, PFN2, PLAUR, PLOD1, PLOD2, PLOD3, PMEPA1, PMP22, POSTN, PPIB, PRRX1, PRSS2, PTHLH, PTX3, PVR, QSOX1, RGS4, RHOB, SAT1, SCG2, SDC1, SDC4, SERPINE1, SERPINE2, SERPINH1, SFRP1, SFRP4, SGCB, SGCD, SGCG, SLC6A8, SLIT2, SLIT3, SNAI2, SNTB1, SPARC, SPOCK1, SPP1, TAGLN, TFPI2, TGFB1, TGFBI, TGFBR3, TGM2, THBS1, THBS2, THY1, TIMP1, TIMP3, TNC, TNFAIP3, TNFRSF11B, TNFRSF12A, TPM1, TPM2, TPM4, VCAM1, VCAN, VEGFA, VEGFC, VIM, WIPF1, WNT5A

Column: ADVS-11-2306268-s001.xlsx-G2M_CHECKPOINT-V2
Genes (199): ABL1, AMD1, ARID4A, ATF5, ATRX, AURKA, AURKB, BARD1, BCL3, BIRC5, BRCA2, BUB1, BUB3, CASP8AP2, CBX1, CCNA2, CCNB2, CCND1, CCNF, CCNT1, CDC20, CDC25A, CDC25B, CDC27, CDC45, CDC6, CDC7, CDK1, CDK4, CDKN1B, CDKN2C, CDKN3, CENPA, CENPE, CENPF, CHAF1A, CHEK1, CHMP1A, CKS1B, CKS2, CTCF, CUL1, CUL3, CUL4A, CUL5, DBF4, DDX39A, DKC1, DMD, DR1, DTYMK, E2F1, E2F2, E2F3, E2F4, EFNA5, EGF, ESPL1, EWSR1, EXO1, EZH2, FANCC, FBXO5, FOXN3, G3BP1, GINS2, GSPT1, H2AX, H2AZ1, H2AZ2, H2BC12, HIF1A, HIRA, HMGA1, HMGB3, HMGN2, HMMR, HNRNPD, HNRNPU, HOXC10, HSPA8, HUS1, ILF3, INCENP, JPT1, KATNA1, KIF11, KIF15, KIF20B, KIF22, KIF23, KIF2C, KIF4A, KIF5B, KMT5A, KNL1, KPNA2, KPNB1, LBR, LIG3, LMNB1, MAD2L1, MAP3K20, MAPK14, MARCKS, MCM2, MCM3, MCM5, MCM6, MEIS1, MEIS2, MKI67, MNAT1, MT2A, MTF2, MYBL2, MYC, NASP, NDC80, NEK2, NOLC1, NOTCH2, NSD2, NUCLEOLIN, NUMA1, NUP50, NUP98, NUSAP1, ODC1, ODF2, ORC5, ORC6, PAFAH1B1, PBK, PDS5B, PLK1, PLK4, PML, POLA2, POLE, POLQ, PRC1, PRIM2, PRMT5, PRP4K, PTTG1, PURA, RACGAP1, RAD21, RAD23B, RAD54L, RASAL2, RBL1, RBM14, RPA2, RPS6KA5, SAP30, SFPQ, SLC12A2, SLC38A1, SLC7A1, SLC7A5, SMAD3, SMARCC1, SMC1A, SMC2, SMC4, SNRPD1, SQLE, SRSF1, SRSF10, SRSF2, SS18, STAG1, STIL, STMN1, SUV39H1, SYNCRIP, TACC3, TENT4A, TFDP1, TGFB1, TLE3, TMPO, TNPO2, TOP1, TOP2A, TPX2, TRA2B, TRAIP, TROAP, TTK, UBE2C, UBE2S, UCK2, UPF1, WRN, XPO1, YTHDC1

Column: ADVS-11-2306268-s001.xlsx-GLYCOLYSIS-V2
Genes (200): ABCB6, ADORA2B, AGL, AGRN, AK3, AK4, AKR1A1, ALDH7A1, ALDH9A1, ALDOA, ALDOB, ALG1, ANG, ANGPTL4, ANKZF1, ARPP19, ARTN, AURKA, B3GALT6, B3GAT1, B3GAT3, B3GNT3, B4GALT1, B4GALT2, B4GALT4, B4GALT7, BIK, BPNT1, CACNA1H, CAPN5, CASP6, CD44, CDK1, CENPA, CHPF, CHPF2, CHST1, CHST12, CHST2, CHST4, CHST6, CITED2, CLDN3, CLDN9, CLN6, COG2, COL5A1, COPB2, CTH, CXCR4, CYB5A, DCN, DDIT4, DEPDC1, DLD, DPYSL4, DSC2, ECD, EFNA3, EGFR, EGLN3, ELF3, ENO1, ENO2, ERO1A, EXT1, EXT2, FAM162A, FBP2, FKBP4, FUT8, G6PD, GAL3ST1, GALE, GALK1, GALK2, GAPDHS, GCLC, GFPT1, GFUS, GLCE, GLRX, GMPPA, GMPPB, GNE, GNPDA1, GOT1, GOT2, GPC1, GPC3, GPC4, GPR87, GUSB, GYS1, GYS2, HAX1, HDLBP, HK2, HMMR, HOMER1, HS2ST1, HS6ST2, HSPA5, IDH1, IDUA, IER3, IGFBP3, IL13RA1, IRS2, ISG20, KDELR3, KIF20A, KIF2A, LCT, LDHA, LDHC, LHPP, LHX9, MDH1, MDH2, ME1, ME2, MED24, MERTK, MET, MIF, MIOX, MPI, MXI1, NANP, NASP, NDST3, NDUFV3, NOL3, NSDHL, NT5E, P4HA1, P4HA2, PAM, PAXIP1, PC, PDK3, PFKFB1, PFKP, PGAM1, PGAM2, PGK1, PGLS, PGM2, PHKA2, PKM, PKP2, PLOD1, PLOD2, PMM2, POLR3K, PPFIA4, PPIA, PPP2CB, PRPS1, PSMC4, PYGB, PYGL, QSOX1, RARS1, RBCK1, RPE, RRAGD, SAP30, SDC1, SDC2, SDC3, SDHC, SLC16A3, SLC25A10, SLC25A13, SLC35A3, SLC37A4, SOD1, SOX9, SPAG4, SRD5A3, STC1, STC2, STMN1, TALDO1, TFF3, TGFA, TGFBI, TKTL1, TPBG, TPI1, TPST1, TXN, UGP2, VCAN, VEGFA, VLDLR, XYLT2, ZNF292

Column: ADVS-11-2306268-s001.xlsx-HYPOXIA-V2
Genes (200): ACKR3, ADM, ADORA2B, AK4, AKAP12, ALDOA, ALDOB, ALDOC, AMPD3, ANGPTL4, ANKZF1, ANXA2, ATF3, ATP7A, B3GALT6, B4GALNT2, BCAN, BCL2, BGN, BHLHE40, BNIP3L, BRS3, BTG1, CA12, CASP6, CAV1, CAVIN1, CAVIN3, CCN1, CCN2, CCN5, CCNG2, CDKN1A, CDKN1B, CDKN1C, CHST2, CHST3, CITED2, COL5A1, CP, CSRP2, CXCR4, DCN, DDIT3, DDIT4, DPYSL4, DTNA, DUSP1, EDN2, EFNA1, EFNA3, EGFR, ENO1, ENO2, ENO3, ERO1A, ERRFI1, ETS1, EXT1, F3, FAM162A, FBP1, FOS, FOSL2, FOXO3, GAA, GALK1, GAPDH, GAPDHS, GBE1, GCK, GCNT2, GLRX, GPC1, GPC3, GPC4, GPI, GRHPR, GYS1, HACL2, HAS1, HDLBP, HEXA, HK1, HK2, HMOX1, HOXB9, HS3ST1, HSPA5, IDS, IER3, IGFBP1, IGFBP3, IL6, INHA, IRS2, ISG20, JMJD6, JUN, KDELR3, KDM3A, KIF5A, KLF6, KLF7, KLHL24, LALBA, LARGE1, LDHA, LDHC, LOX, LXN, MAFF, MAP3K1, MIF, MT1E, MT2A, MXI1, MYH9, NAGK, NCAN, NDRG1, NDST1, NDST2, NEDD4L, NFIL3, NOCT, NR3C1, P4HA1, P4HA2, PAM, PCK1, PDGFB, PDK1, PDK3, PFKFB3, PFKL, PFKP, PGAM2, PGF, PGK1, PGM1, PGM2, PHKG1, PIM1, PKLR, PKP1, PLAC8, PLAUR, PLIN2, PNRC1, PPARGC1A, PPFIA4, PPP1R15A, PPP1R3C, PRDX5, PRKCA, PYGM, RBPJ, RORA, RRAGD, S100A4, SAP30, SCARB1, SDC2, SDC3, SDC4, SELENBP1, SERPINE1, SIAH2, SLC25A1, SLC2A1, SLC2A3, SLC2A5, SLC37A4, SLC6A6, SRPX, STBD1, STC1, STC2, SULT2B1, TES, TGFB3, TGFBI, TGM2, TIPARP, TKTL1, TMEM45A, TNFAIP3, TPBG, TPD52, TPI1, TPST2, UGP2, VEGFA, VHL, VLDLR, WSB1, XPNPEP1, ZFP36, ZNF292

Column: ADVS-11-2306268-s001.xlsx-IL2_STAT5_SIGNALING-V2
Genes (198): ABCB1, ADAM19, AGER, AHCY, AHNAK, AHR, ALCAM, AMACR, ANXA4, APLP1, ARL4A, BATF, BATF3, BCL2, BCL2L1, BHLHE40, BMP2, BMPR2, CA2, CAPG, CAPN3, CASP3, CCND2, CCND3, CCNE1, CCR4, CD44, CD48, CD79B, CD81, CD83, CD86, CDC42SE2, CDC6, CDCP1, CDKN1C, CISH, CKAP4, COCH, COL6A1, CSF1, CSF2, CST7, CTLA4, CTSZ, CXCL10, CYFIP1, DCPS, DENND5A, DHRS3, DRC1, ECM1, EEF1AKMT1, EMP1, ENO3, ENPP1, EOMES, ETFBKMT, ETV4, F2RL2, FAH, FGL2, FLT3LG, FURIN, GABARAPL1, GADD45B, GALM, GATA1, GBP4, GLIPR2, GPR65, GPR83, GPX4, GSTO1, GUCY1B1, HIPK2, HK2, HOPX, HUWE1, ICOS, IFITM3, IFNGR1, IGF1R, IGF2R, IKZF2, IKZF4, IL10, IL10RA, IL13, IL18R1, IL1R2, IL2RA, IL2RB, IL33R, IL3RA, IL4R, IRF4, IRF6, IRF8, ITGA6, ITGAE, ITGAV, ITIH5, KLF6, LCLAT1, LIF, LRIG1, LRRC8C, LTB, MAFF, MAP3K8, MAP6, MAPKAPK2, MUC1, MXD1, MYC, MYO1C, MYO1E, NCOA3, NCS1, NDRG1, NFIL3, NFKBIZ, NOP2, NRP1, NT5E, ODC1, P2RX4, P4HA1, PDCD2L, PENK, PHLDA1, PHTF2, PIM1, PLAGL1, PLEC, PLIN2, PLPP1, PLSCR1, PNP, POU2F1, PRAF2, PRKCH, PRNP, PTCH1, PTGER2, PTH1R, PTRH2, PUS1, RABGAP1L, RGS16, RHOB, RHOH, RNH1, RORA, RRAGD, S100A1, SCN9A, SELL, SELP, SERPINB6, SERPINC1, SH3BGRL2, SHE, SLC1A5, SLC29A2, SLC2A3, SLC39A8, SMPDL3A, SNX14, SNX9, SOCS1, SOCS2, SPP1, SPRED2, SPRY4, ST3GAL4, SWAP70, SYNGR2, SYT11, TGM2, TIAM1, TLR7, TNFRSF18, TNFRSF1B, TNFRSF21, TNFRSF4, TNFRSF8, TNFRSF9, TNFSF10, TNFSF11, TRAF1, TTC39B, TWSG1, UCK2, UMPS, WLS, XBP1

Column: ADVS-11-2306268-s001.xlsx-IL6_JAK_STAT3_SIGNALING-V2
Genes (87): A2M, ACVR1B, ACVRL1, BAK1, CBL, CCL7, CCR1, CD14, CD36, CD38, CD44, CD9, CNTFR, CRLF2, CSF1, CSF2, CSF2RA, CSF2RB, CSF3R, CXCL1, CXCL10, CXCL11, CXCL13, CXCL3, CXCL9, DNTT, EBI3, FAS, GRB2, HAX1, HMOX1, IFNAR1, IFNGR1, IFNGR2, IL10RB, IL12RB1, IL13RA1, IL15RA, IL17RA, IL17RB, IL18R1, IL1B, IL1R1, IL1R2, IL2RA, IL2RG, IL3RA, IL4R, IL6, IL6ST, IL7, IL9R, INHBE, IRF1, IRF9, ITGA4, ITGB3, JUN, LEPR, LTB, LTBR, MAP3K8, MYD88, OSMR, PDGFC, PF4, PIK3R5, PIM1, PLA2G2A, PTPN1, PTPN11, PTPN2, REG1A, SOCS1, SOCS3, STAM2, STAT1, STAT2, STAT3, TGFB1, TLR2, TNF, TNFRSF12A, TNFRSF1A, TNFRSF1B, TNFRSF21, TYK2

Column: ADVS-11-2306268-s001.xlsx-INFLAMMATORY_RESPONSE-V2
Genes (200): ABCA1, ABI1, ACVR1B, ACVR2A, ADGRE1, ADM, ADORA2B, ADRM1, AHR, APLNR, AQP9, ATP2A2, ATP2B1, ATP2C1, AXL, BDKRB1, BEST1, BST2, BTG2, C3AR1, C5AR1, CALCRL, CCL17, CCL2, CCL20, CCL22, CCL24, CCL5, CCL7, CCR7, CCRL2, CD14, CD40, CD48, CD55, CD69, CD70, CD82, CDKN1A, CHST2, CLEC5A, CMKLR1, CSF1, CSF3, CSF3R, CX3CL1, CXCL10, CXCL11, CXCL6, CXCL8, CXCL9, CXCR6, CYBB, DCBLD2, EBI3, EDN1, EIF2AK2, EMP3, EREG, F3, FFAR2, FPR1, FZD5, GABBR1, GCH1, GNA15, GNAI3, GP1BA, GPC3, GPR132, GPR183, HAS2, HBEGF, HIF1A, HPN, HRH1, ICAM1, ICAM4, ICOSLG, IFITM1, IFNAR1, IFNGR2, IL10, IL10RA, IL12B, IL15, IL15RA, IL18, IL18R1, IL18RAP, IL1A, IL1B, IL1R1, IL2RB, IL4R, IL6, IL7R, INHBA, IRAK2, IRF1, IRF7, ITGA5, ITGB3, ITGB8, KCNA3, KCNJ2, KCNMB2, KIF1B, KLF6, LAMP3, LCK, LCP2, LDLR, LIF, LPAR1, LTA, LY6E, LYN, MARCO, MEFV, MEP1A, MET, MMP14, MSR1, MXD1, MYC, NAMPT, NDP, NFKB1, NFKBIA, NLRP3, NMI, NMUR1, NOD2, NPFFR2, OLR1, OPRK1, OSM, OSMR, P2RX4, P2RX7, P2RY2, PCDH7, PDE4B, PDPN, PIK3R5, PLAUR, PROK2, PSEN1, PTAFR, PTGER2, PTGER4, PTGIR, PTPRE, PVR, RAF1, RASGRP1, RELA, RGS1, RGS16, RHOG, RIPK2, RNF144B, ROS1, RTP4, SCARF1, SCN1B, SELE, SELENOS, SELL, SEMA4D, SERPINE1, SGMS2, SLAMF1, SLC11A2, SLC1A2, SLC28A2, SLC31A1, SLC31A2, SLC4A4, SLC7A1, SLC7A2, SPHK1, SRI, STAB1, TACR1, TACR3, TAPBP, TIMP1, TLR1, TLR2, TLR3, TNFAIP6, TNFRSF1B, TNFRSF9, TNFSF10, TNFSF15, TNFSF9, TPBG, VIP

Column: ADVS-11-2306268-s001.xlsx-INTERFERON_ALPHA_RESPONSE-V2
Genes (97): ADAR, B2M, BATF2, BST2, C1S, CASP1, CASP8, CCRL2, CD47, CD74, CMPK2, CMTR1, CNP, CSF1, CXCL10, CXCL11, DDX60, DHX58, EIF2AK2, ELF1, EPSTI1, GBP2, GBP4, GMPR, HELZ2, HERC6, HLA-C, IFI27, IFI30, IFI35, IFI44, IFI44L, IFIH1, IFIT2, IFIT3, IFITM1, IFITM2, IFITM3, IL15, IL4R, IL7, IRF1, IRF2, IRF7, IRF9, ISG15, ISG20, LAMP3, LAP3, LGALS3BP, LPAR6, LY6E, MOV10, MVB12A, MX1, NCOA7, NMI, NUB1, OAS1, OASL, OGFR, PARP12, PARP14, PARP9, PLSCR1, PNPT1, PROCR, PSMA3, PSMB8, PSMB9, PSME1, PSME2, RIPK2, RNF31, RSAD2, RTP4, SAMD9, SAMD9L, SELL, SLC25A28, SP110, STAT2, TAP1, TDRD7, TENT5A, TMEM140, TRAFD1, TRIM14, TRIM21, TRIM25, TRIM26, TRIM5, TXNIP, UBA7, UBE2L6, USP18, WARS1

Column: ADVS-11-2306268-s001.xlsx-INTERFERON_GAMMA_RESPONSE-V2
Genes (199): ADAR, APOL6, ARID5B, ARL4A, AUTS2, B2M, BANK1, BATF2, BPGM, BST2, BTG1, C1R, C1S, CASP1, CASP3, CASP4, CASP7, CASP8, CCL2, CCL5, CCL7, CD274, CD38, CD40, CD69, CD74, CD86, CDKN1A, CFB, CFH, CIITA, CMKLR1, CMPK2, CMTR1, CSF2RB, CXCL10, CXCL11, CXCL9, DDX60, DHX58, EIF2AK2, EIF4E3, EPSTI1, FAS, FCGR1A, FGL2, FPR1, GBP4, GBP6, GCH1, GPR18, GZMA, HELZ2, HERC6, HIF1A, HLA-A, HLA-B, HLA-DMA, HLA-DQA1, HLA-DRB1, HLA-G, ICAM1, IDO1, IFI27, IFI30, IFI35, IFI44, IFI44L, IFIH1, IFIT1, IFIT2, IFIT3, IFITM2, IFITM3, IFNAR2, IL10RA, IL15, IL15RA, IL18BP, IL2RB, IL4R, IL6, IL7, IRF1, IRF2, IRF4, IRF5, IRF7, IRF8, IRF9, ISG15, ISG20, ISOC1, ITGB7, JAK2, KLRK1, LAP3, LATS2, LCP2, LGALS3BP, LY6E, LYSMD2, MARCHF1, MT2A, MTHFD2, MVP, MX1, MX2, MYD88, NAMPT, NCOA3, NFKB1, NFKBIA, NLRC5, NMI, NOD1, NUP93, OAS2, OAS3, OASL, OGFR, P2RY14, PARP12, PARP14, PDE4B, PELI1, PFKP, PIM1, PLA2G4A, PLSCR1, PML, PNP, PNPT1, PSMA2, PSMA3, PSMB10, PSMB2, PSMB8, PSMB9, PSME1, PSME2, PTGS2, PTPN1, PTPN2, PTPN6, RAPGEF6, RBCK1, RIPK1, RIPK2, RNF213, RNF31, RSAD2, RTP4, SAMD9L, SAMHD1, SECTM1, SELP, SERPING1, SLAMF7, SLC25A28, SOCS1, SOCS3, SOD2, SP110, SPPL2A, SRI, SSPN, ST3GAL5, ST8SIA4, STAT1, STAT2, STAT3, STAT4, TAP1, TAPBP, TDRD7, TMT1B, TNFAIP2, TNFAIP3, TNFAIP6, TNFSF10, TOR1B, TRAFD1, TRIM14, TRIM21, TRIM25, TRIM26, TXNIP, UBE2L6, UPP1, USP18, VAMP5, VAMP8, VCAM1, WARS1, XAF1, XCL1, ZBP1, ZNFX1

Column: ADVS-11-2306268-s001.xlsx-KRAS_SIGNALING_UP-V2
Genes (200): ABCB1, ACE, ADAM17, ADAM8, ADAMDEC1, ADGRA2, ADGRL4, AKAP12, AKT2, ALDH1A2, ALDH1A3, AMMECR1, ANGPTL4, ANKH, ANO1, ANXA10, APOD, ARG1, ATG10, AVL9, BIRC3, BMP2, BPGM, BTBD3, BTC, C3AR1, CA2, CAB39L, CBL, CBR4, CBX8, CCL20, CCND2, CCSER2, CD37, CDADC1, CFB, CFH, CFHR2, CIDEA, CLEC4A, CMKLR1, CPE, CROT, CSF2, CSF2RA, CTSS, CXCL10, CXCR4, DCBLD2, DNMBP, DOCK2, DUSP6, EMP1, ENG, EPB41L3, EPHB2, EREG, ERO1A, ETS1, ETV1, ETV4, ETV5, EVI5, F13A1, F2RL1, FBXO4, FCER1G, FGF9, FLT4, FUCA1, G0S2, GABRA3, GADD45G, GALNT3, GFPT2, GLRX, GNG11, GPNMB, GPRC5B, GUCY1A1, GYPC, H2BC3, HBEGF, HDAC9, HKDC1, HOXD11, HSD11B1, ID2, IGF2, IGFBP3, IKZF1, IL10RA, IL1B, IL2RG, IL33, IL36R, IL7R, INHBA, IRF8, ITGA2, ITGB2, ITGBL1, JUP, KCNN4, KIF5C, KLF4, LAPTM5, LAT2, LCP1, LIF, LY96, MAFB, MALL, MAP3K1, MAP4K1, MAP7, MMD, MMP10, MMP11, MMP9, MPZL2, MTMR10, MYCN, NAP1L2, NGF, NIN, NR0B2, NR1H4, NRP1, PCP4, PCSK1N, PDCD1LG2, PECAM1, PEG3, PIGR, PLAT, PLAU, PLAUR, PLEK2, PLVAP, PPBP, PPP1R15A, PRDM1, PRELID3B, PRKG2, PRRX1, PSMB8, PTBP2, PTCD2, PTGS2, PTPRR, RABGAP1L, RBM4, RBP4, RELN, RETN, RGS16, SATB1, SCG3, SCG5, SCN1B, SDCCAG8, SEMA3B, SERPINA3, SLPI, SNAP25, SNAP91, SOX9, SPARCL1, SPON1, SPP1, SPRY2, ST6GAL1, STRN, TFPI, TLR8, TMEM100, TMEM158, TMEM176A, TMEM176B, TNFAIP3, TNFRSF1B, TNNT2, TOR1AIP2, TPH1, TRAF1, TRIB1, TRIB2, TSPAN1, TSPAN13, TSPAN7, USH1C, USP12, VWA5A, WDR33, WNT7A, YRDC, ZNF277, ZNF639

Column: ADVS-11-2306268-s001.xlsx-MTORC1_SIGNALING-V2
Genes (200): ABCF2, ACACA, ACLY, ACSL3, ACTR2, ACTR3, ADD3, ADIPOR2, AK4, ALDOA, ARPC5L, ASNS, ATP2A2, ATP5MC1, ATP6V1D, AURKA, BCAT1, BHLHE40, BTG2, BUB1, CACYBP, CALR, CANX, CCNF, CCNG1, CCT6A, CD9, CDC25A, CDKN1A, CFP, COPS5, CORO1A, CTH, CTSC, CXCR4, CYB5B, CYP51A1, DAPP1, DDIT3, DDIT4, DDX39A, DHCR24, DHCR7, DHFR, EBP, EDEM1, EEF1E1, EGLN3, EIF2S2, ELOVL5, ELOVL6, ENO1, EPRS1, ERO1A, ETF1, FADS1, FADS2, FDXR, FGL2, FKBP2, G6PD, GAPDH, GBE1, GCLC, GGA2, GLA, GLRX, GMPS, GOT1, GPI, GSK3B, GSR, GTF2H1, HK2, HMBS, HMGCR, HMGCS1, HPRT1, HSP90B1, HSPA4, HSPA5, HSPA9, HSPD1, HSPE1, IDH1, IDI1, IFI30, IFRD1, IGFBP5, IMMT, INSIG1, ITGB2, LDHA, LDLR, LGMN, LTA4H, M6PR, MAP2K3, MCM2, MCM4, ME1, MLLT11, MTHFD2, MTHFD2L, NAMPT, NFIL3, NFKBIB, NFYC, NHERF1, NIBAN1, NMT1, NUFIP1, NUP205, NUPR1, P4HA1, PDAP1, PDK1, PFKL, PGK1, PGM1, PHGDH, PIK3R3, PITPNB, PLK1, PLOD2, PNO1, PNP, POLR3G, PPA1, PPIA, PPP1R15A, PRDX1, PSAT1, PSMA3, PSMA4, PSMB5, PSMC2, PSMC4, PSMC6, PSMD12, PSMD13, PSMD14, PSME3, PSMG1, PSPH, QDPR, RAB1A, RDH11, RIT1, RPA1, RPN1, RRM2, RRP9, SC5D, SCD, SDF2L1, SEC11A, SERP1, SERPINH1, SHMT2, SKAP2, SLA, SLC1A4, SLC1A5, SLC2A1, SLC2A3, SLC37A4, SLC6A6, SLC7A11, SLC7A5, SORD, SQLE, SQSTM1, SRD5A1, SSR1, STARD4, STC1, STIP1, SYTL2, TBK1, TCEA1, TES, TFRC, TM7SF2, TMEM97, TOMM40, TPI1, TRIB3, TUBA4A, TUBG1, TXNRD1, UBE2D3, UCHL5, UFM1, UNG, USO1, VLDLR, WARS1, XBP1, YKT6

Column: ADVS-11-2306268-s001.xlsx-MYC_TARGETS_V1-V2
Genes (199): ABCE1, ACP1, AIMP2, AP3S1, APEX1, BUB3, C1QBP, CAD, CANX, CBX3, CCNA2, CCT2, CCT3, CCT4, CCT5, CCT7, CDC20, CDC45, CDK2, CDK4, CLNS1A, CNBP, COPS5, COX5A, CSTF2, CTPS1, CUL1, CYC1, DDX18, DDX21, DEK, DHX15, DUT, EEF1B2, EIF1AX, EIF2S1, EIF2S2, EIF3B, EIF3D, EIF3J, EIF4A1, EIF4E, EIF4G2, EIF4H, EPRS1, ERH, ETF1, EXOSC7, FAM120A, FBL, G3BP1, GLO1, GNL3, GOT2, GSPT1, H2AZ1, HDAC2, HDDC2, HDGF, HNRNPA1, HNRNPA2B1, HNRNPA3, HNRNPC, HNRNPD, HNRNPR, HNRNPU, HPRT1, HSP90AB1, HSPD1, HSPE1, IARS1, IFRD1, ILF2, IMPDH2, KARS1, KPNA2, KPNB1, LDHA, LSM2, LSM7, MAD2L1, MCM2, MCM4, MCM5, MCM6, MCM7, MRPL23, MRPL9, MRPS18B, MYC, NAP1L1, NCBP1, NCBP2, NDUFAB1, NHP2, NME1, NOLC1, NOP16, NOP56, NPM1, ODC1, ORC2, PA2G4, PABPC1, PABPC4, PCBP1, PCNA, PGK1, PHB2, POLD2, POLE3, PPIA, PPM1G, PRDX3, PRDX4, PRPF31, PRPS2, PSMA1, PSMA2, PSMA4, PSMA6, PSMA7, PSMB2, PSMB3, PSMC4, PSMC6, PSMD1, PSMD14, PSMD3, PSMD7, PSMD8, PTGES3, PWP1, RACK1, RAD23B, RAN, RANBP1, RFC4, RNPS1, RPL14, RPL18, RPL22, RPL34, RPL6, RPLP0, RPS10, RPS2, RPS3, RPS5, RPS6, RRM1, RRP9, RSL1D1, RUVBL2, SERBP1, SET, SF3A1, SF3B3, SLC25A3, SMARCC1, SNRPA, SNRPA1, SNRPB2, SNRPD1, SNRPD2, SNRPD3, SNRPG, SRM, SRPK1, SRSF1, SRSF2, SRSF3, SRSF7, SSB, SSBP1, STARD7, SYNCRIP, TARDBP, TCP1, TFDP1, TOMM70, TRA2B, TRIM28, TUFM, TXNL4A, TYMS, U2AF1, UBA2, UBE2E1, UBE2L3, USP1, VBP1, VDAC1, VDAC3, XPO1, XPOT, XRCC6, YWHAE, YWHAQ

Column: ADVS-11-2306268-s001.xlsx-MYC_TARGETS_V2-V2
Genes (57): AIMP2, BYSL, CBX3, CDK4, DCTPP1, DDX18, DUSP2, EXOSC5, FARSA, FASTKD4, GNL3, GRWD1, HK2, HSPD1, HSPE1, IMP4, IPO4, LAS1L, MAP3K6, MCM4, MCM5, MPHOSPH10, MRTO4, MYBBP1A, MYC, NDUFAF4, NIP7, NOC4L, NOLC1, NOP16, NOP2, NOP56, NPM1, PA2G4, PES1, PLK1, PLK4, PPAN, PPRC1, PRMT3, PUS1, RABEPK, RCL1, RRP12, RRP9, SLC19A1, SLC29A2, SORD, SRM, SUPV3L1, TCOF1, TFB2M, TMEM97, UNG, UTP20, WDR43, WDR74
